Gene lists read by software from the paper's tables and supplementary files (Rummagene). Names were converted to human gene symbols, whatever the organism studied; row order is not kept.

Genes (14): CDC20, YWHAQ, MAD2L2, GADD45A, ANAPC1, BUB1, CDC14A, SFN, ZBTB17, CDC7, E2F2, HDAC1, CDKN2C, ORC1
Column: 12967_2022_3798_MOESM1_ESM.pdf-1-Unnamed_0
Caption: were collected, and BMNCs were isolated by ficoll density-gradient centrifugation. The baseline characteristics of **1**  Additional file 1: Table S1. The baseline characteristics of WM patients. Table S2. Signature related gene sets used in this analysis. Table S3. Flow cytometric antibodies used in this study

Genes (13): CD86, BTN2A2, NECTIN2, CD47, CD274, PDCD1LG2, HLA-DRB1, TNFRSF14, HLA-DRA, CD80, CD48, PVR, LGALS9
Column: 12967_2022_3798_MOESM1_ESM.pdf-1-Immunosuppressive

Genes (14): ERAP1, HLA-C, CANX, PSMB8, PSMB9, TAP2, TAP1, HLA-B, TAPBP, PSMB5, ERAP2, PSMB7, PDIA3, HLA-A
Column: 12967_2022_3798_MOESM1_ESM.pdf-1-Antigen

Genes (12): GZMK, PRF1, NKG7, IFNG, TNF, GZMH, TYROBP, GZMB, GNLY, FCGR3A, GZMA, KLRD1
Column: 12967_2022_3798_MOESM1_ESM.pdf-1-NK

Genes (14): KLRC1, CD160, CD84, CD226, LY9, KLRC3, KLRK1, HCST, KLRF1, NCR3, SLAMF7, FCGR3A, CD244, SLAMF6
Column: 12967_2022_3798_MOESM1_ESM.pdf-1-NK_1

Genes (14): LILRB1, PDCD1, KIR2DL3, KIR2DL1, CD33, LAIR1, TIGIT, KLRC1, HAVCR2, KLRG1, SIGLEC9, SIGLEC7, CEACAM1, KLRB1
Column: 12967_2022_3798_MOESM1_ESM.pdf-1-NK_2

Genes (14): SDHA, FH, PDHB, MDH2, SUCLG1, SUCLG2, PKLR, IDH1, SDHB, PDHA1, MDH1, DLD, SDHC, OGDH
Column: 12967_2022_3798_MOESM1_ESM.pdf-1-TCA

Genes (14): PPP2CB, PPP2R1B, PFKFB4, PPP2R5D, HK1, PKLR, PFKP, PFKFB2, HK2, PGAM1, ENO1, PPP2CA, PGK1, PFKFB3
Column: 12967_2022_3798_MOESM1_ESM.pdf-1-Unnamed_1

Genes (42): ORC2, MCM2, ANAPC13, CCND3, CDKN1A, CDK7, CUL1, MAD2L1, HDAC2, CCNB1, CCNA2, SKP2, GSK3B, E2F3, SMC1A, CCNH, SKP1, CDK6, TFDP2, CDC25C, YWHAZ, TTK, ATR, DBF4, MCM4, MAD1L1, ANAPC10, ORC4, E2F5, PTTG1, CCNE2, MCM3, ORC5, STAG2, CDC25A, MCM7, PRKDC, ORC3, STAG1, CDC23, YWHAG, ANAPC4
Column: 12967_2022_3798_MOESM1_ESM.pdf-2-MCM6

Genes (26): PCK2, SUCLA2, DLST, ALDOC, PKM, SDHD, GAPDHS, IDH3A, ENO2, PFKL, ALDOA, PFKM, HK1, CS, ACO1, DLAT, PGAM2, PC, ACO2, IDH3B, HK3, IDH3G, PFKP, IDH2, ACLY, PCK1
Column: 12967_2022_3798_MOESM1_ESM.pdf-2-PGK1

Genes (14): PFKL, PKM, HK3, ENO3, PPP2R1A, PFKM, TPI1, ALDOC, ALDOA, GAPDHS, GPI, PGAM2, ENO2, PFKFB1
Column: 12967_2022_3798_MOESM1_ESM.pdf-2-GAPDH

Genes (42): BUB3, CDC26, CREBBP, ANAPC5, CCNB2, ESPL1, ABL1, MYC, E2F4, PKMYT1, RBL2, CDKN1C, MDM2, PLK1, TGFB3, ATM, GADD45G, SMC3, YWHAE, CDKN2B, SMAD3, RB1, CDKN1B, CDC16, BUB1B, CDK4, CDKN2A, CHEK1, TFDP1, WEE1, CDC27, CDK1, CDC14B, CDK2, ORC6, CCND2, ANAPC11, ANAPC2, ANAPC7, TP53, CCND1, CDC6
Column: 12967_2022_3798_MOESM1_ESM.pdf-3-RAD21

Genes (22): CDC25B, SMAD4, YWHAB, E2F1, PTTG2, CHEK2, EP300, TGFB1, CCNB3, RBL1, CDC45, SMC1B, CDKN2D, MCM5, CCNA1, PCNA, GADD45B, YWHAH, FZR1, CCNE1, RBX1, TGFB2
Column: 12967_2022_3798_MOESM1_ESM.pdf-4-SMAD2

Genes (10): SELL, KIR3DL2, IFNG, KLRF1, KLRD1, NCAM1, HTT, CD160, MKI67, GNLY
Column: 12967_2022_Article_3798.pdf-44-NK-SELL

Genes (17): GNLY, SELL, CD8B, GZMB, CD3G, GZMH, EOMES, IL2, SLC4A10, CD4, FOXP3, CD3E, PDCD1, CD8A, CD69, CCR7, MKI67
Column: 12967_2022_Article_3798.pdf-46-CD3D

Paper: PMC9733185
